Paper: PMC4720902
Source: Rummagene, which extracts columns of genes from supplementary tables. Genes are given as human symbols even where the study used another organism, and not in the table's order.

Column: cddis2015370a.nxml--Gene_name
Caption: (HUVSMCs) exposed to either TT2238/αANP or CC2238/αANP, compared with unstimulated cells, is reported in **Table 1**  Atherosclerosis genes that are modulated by TT2238/αANP and CC2238/αANP versus control according to real time-PCR arrayAPOEBCL2BCL2A1BCL2L1CCL2CTGFFGF2FN1ITGA2ITGA5MMP3NOS3PDGFBPPARDPPARGSERPINE1SOD1TNCTNF
Genes (19): APOE BCL2 BCL2A1 BCL2L1 CCL2 CCN2 FGF2 FN1 ITGA2 ITGA5 MMP3 NOS3 PDGFB PPARD PPARG SERPINE1 SOD1 TNC TNF
